Source: Rummagene, which extracts columns of genes from supplementary tables. Genes are given as human symbols even where the study used another organism, and not in the table's order.

Genes (35): AP2B1, BNIP1, CDK1, CEP55, CUL4A, DCAF1, DDB1, FLNC, IPO4, IPO7, IPO9, MAGEA10, MAPRE1, NFKB1, NFKB2, NUP107, NUP160, NUP98, PPP1CA, PPP1CB, PPP1CC, PPP1R13L, PPP2R2A, RAB3B, SEC16A, SEC22B, TRIM28, UBR5, USP9X, WDR62, XPOT, YWHAB, YWHAE, YWHAQ, YWHAZ
Column: 41419_2018_561_MOESM3_ESM.xlsx-iASPP_complex-Unnamed_1
Caption: methods and determined the proteins present in the complex by using mass spectrometry (Fig. **1**)  Supplementary Table

Genes (47): ABCF2, ACTR1A, ANKRD28, ARF3, CCDC6, CEP55, CSDE1, DCTN1, DCTN2, DYNC1LI2, EIF2S3B, G3BP1, IKBIP, IPO7, KIF11, LDLR, MED17, MTMR4, MVB12A, MVB12B, NPM1, PCM1, PDCD6IP, POLR2A, POLR2E, PPP4C, PPP4R1, PPP6R1, RACK1, RAN, RANBP2, RANGAP1, S100A8, S100A9, TRIM25, TRIM28, TSG101, UBAP1, UBR5, VPS28, VPS37A, VPS37B, VPS37C, YBX3, YWHAG, YWHAQ, ZYX
Column: 41419_2018_561_MOESM3_ESM.xlsx-CEP55_complex-Unnamed_1
Caption: methods and determined the proteins present in the complex by using mass spectrometry (Fig. **1**)  Supplementary Table

Paper: PMC5943338
